Paper: PMC11121574
Gene lists read by software from the paper's tables and supplementary files (Rummagene). Names were converted to human gene symbols, whatever the organism studied; row order is not kept.

Column: genes-15-00624.nxml-Table_2-Gene_Abbreviation
Genes (5): NANOG, GAPDH, FUT4, DAZL, POU5F1
